Paper: PMC7866049
Gene lists read by software from the paper's tables and supplementary files (Rummagene). Names were converted to human gene symbols, whatever the organism studied; row order is not kept.

Column: jcm-10-00407.nxml--Gene_Symbol
Caption: of differentially expressed proteins between diabetes mellitus (DM) and the control (C) was performed (**Table 2**)  List of Differentially Expressed Proteins (DEP) between Diabetes mellitus (DM) and Control (C) gastric cancer patients. A total of 37 proteins were detected following the criteria defined in Section 2.4. In total, 16 proteins were over-expressed and 21 under-expressed in DM patients. Further details can be found in Supplementary File S1IGLV3-27DESPGCS100PCLCALDH3A1CAVIN3GKN2EPXMZB1ANXA10S100A8IGKV4-1CMBLHMGA1MMP8TGM2AGTRAPGPD1BTF3MGLLSLC39A14DSG2PIGRFABP1CLDN3MYH14C1QACNBPVIL1POF1BCD59HSD17B2CDH17MUC13CEACAM5YTHDF1
Genes (35): AGTRAP ALDH3A1 ANXA10 BTF3 C1QA CAVIN3 CD59 CDH17 CEACAM5 CLC CLDN3 CMBL CNBP DES DSG2 EPX FABP1 GKN2 GPD1 HMGA1 HSD17B2 MGLL MMP8 MUC13 MYH14 MZB1 PGC PIGR POF1B S100A8 S100P SLC39A14 TGM2 VIL1 YTHDF1
